Paper: PMC9886283 (part 28 of 238)
Gene lists read by software from the paper's tables and supplementary files (Rummagene). Names were converted to human gene symbols, whatever the organism studied; row order is not kept.

Column: Table1.XLSX-target_module_up_symbol-Unnamed_203
Caption: Click here for additional data file
Genes (2477): AAGAB AARS1 AASDHPPT ABCB6 ABCC5 ABCE1 ABCG2 ABHD4 ABHD6 ABT1 ABTB2 ACACA ACADS ACAN ACAP1 ACKR3 ACKR4 ACLY ACOT11 ACSL1 ACTA2 ACTR1A ACTR3 ACTR3B ACTR6 ACYP1 ADAM11 ADAM8 ADAMDEC1 ADAMTS3 ADAP2 ADAT1 ADCY3 ADCY8 ADGRE5 ADGRF5 ADGRG6 ADH5 ADI1 ADIPOR1 ADIPOR2 ADNP ADRA2A ADRA2C ADRB1 ADRB2 ADRM1 ADTRP AEN AFG3L2 AFTPH AGAP2 AGFG1 AGFG2 AGL AGO4 AGR2 AHCYL2 AHSA1 AIDA AIF1 AIMP2 AIP AK1 AKAP17A AKAP6 AKAP7 AKR7A2 AKR7A3 AKT1 ALAD ALDOC ALOXE3 AMD1 AMOT AMPH ANAPC1 ANAPC10 ANAPC13 ANAPC5 ANGPTL2 ANGPTL4 ANK1 ANKEF1 ANKHD1 ANKRA2 ANKRD10 ANKRD12 ANKRD17 ANKRD2 ANKRD26 ANKS1A ANO1 ANO10 ANO2 ANXA5 ANXA9 AP3D1 AP3S1 APAF1 APBB2 APBB3 APC APEH APH1B APOBEC2 APOBR APPBP2 APRT AQP4 AQP7 ARAP2 ARC AREG ARF5 ARGLU1 ARHGAP11A ARHGAP19 ARHGAP24 ARHGDIG ARHGEF15 ARHGEF2 ARHGEF26 ARHGEF3 ARHGEF5 ARHGEF7 ARHGEF9 ARID5B ARIH2 ARL2BP ARL6IP5 ARL8B ARMC1 ARMC8 ARMCX4 ARMCX5 ARPC4 ARPC5 ARPC5L ARRB2 ART4 ASB1 ASB8 ASCC2 ASH1L ASIC2 ASIC3 ATAD2 ATAD2B ATAD5 ATF1 ATF2 ATF3 ATF7IP ATG13 ATG2A ATG4A ATIC ATMIN ATOSB ATOX1 ATP11A ATP11B ATP13A1 ATP13A2 ATP1B1 ATP1B2 ATP2B1 ATP2B2 ATP5PB ATP6AP1 ATP6AP2 ATP6V0A1 ATP6V0B ATP6V0E1 ATP6V1A ATP6V1C1 ATP6V1G1 ATP9A ATRAID ATXN1 AUTS2 AVPR1A AXL B3GALT2 B3GALT4 B3GAT1 B3GNT3 B4GALT1 B4GALT7 BAG2 BAIAP3 BAK1 BBC3 BBS10 BCL10 BCL11A BCL2L13 BCL2L2 BCL7A BCL7B BCLAF1 BDH1 BDH2 BET1L BEX4 BICD2 BICRA BIRC3 BIRC5 BLCAP BLMH BLNK BLTP2 BMI1 BMP1 BMPR2 BNC2 BNIP2 BOP1 BRD3 BRD7 BRPF1 BRWD1 BST2 BTG2 BTRC BUB1B BUB3 BUD31 BYSL BZW1 BZW2 C10orf88 C11orf58 C11orf68 C1D C1GALT1 C1QB C1RL C1orf159 C1orf216 C21orf91 C2CD2 C2CD3 C2orf72 C3orf18 C5orf15 C7 C8orf33 C9orf78 CA5B CA6 CA8 CAAP1 CAB39 CAB39L CABYR CACFD1 CACNA1C CACNA1G CACNA1H CACNA1I CACNG2 CACNG3 CACYBP CAD CADM1 CALCOCO1 CALM3 CALML4 CALU CALY CAMK1D CAMK1G CAMK4 CAMKV CAMLG CAMSAP2 CAP1 CAPN1 CAPN6 CAPZA1 CAPZA2 CARD9 CARTPT CASC3 CASK CASP10 CASP2 CASP5 CASS4 CAVIN3 CBFA2T2 CBFB CBL CBLB CBLC CBLL1 CBLN1 CBR1 CBX8 CCDC106 CCDC134 CCDC15 CCDC177 CCDC51 CCDC59 CCDC68 CCDC88C CCDC9 CCDC91 CCDC92 CCL13 CCL16 CCL19 CCL2 CCL22 CCNA2 CCNB1IP1 CCND3 CCNF CCNG2 CCNJL CCP110 CCPG1 CCR1 CCT6B CD151 CD200 CD28 CD2AP CD46 CD55 CD58 CD68 CD84 CD99 CDC123 CDC25A CDC25C CDC37L1 CDC42BPA CDC42EP2 CDC42SE1 CDC45 CDC6 CDCA3 CDH1 CDH13 CDH2 CDH20 CDH3 CDH9 CDIPT CDK1 CDK10 CDK14 CDK3 CDK4 CDK5 CDK5RAP1 CDK6 CDK9 CDKL3 CDKN3 CDON CDR2L CDS1 CELF1 CEMIP2 CENPA CENPU CEP162 CEP164 CEP170B CEP250 CEP350 CEP57 CEP68 CEP70 CEP83 CEP97 CEPT1 CERK CES1 CFAP410 CFAP45 CFAP69 CFB CFP CGRRF1 CHAC1 CHD8 CHEK1 CHEK2 CHGA CHKB CHML CHMP2A CHMP4A CHMP6 CHMP7 CHN1 CHP1 CHST2 CHST3 CHTOP CHUK CIB2 CIDEA CIT CKAP5 CLCN6 CLCN7 CLDN11 CLDND1 CLEC10A CLEC1A CLEC5A CLEC7A CLGN CLIC1 CLIC5 CLINT1 CLIP1 CLIP2 CLK2 CLK3 CLK4 CLPX CLUL1 CMKLR1 CMTM6 CNGA1 CNIH4 CNKSR2 CNN2 CNNM1 CNNM2 CNOT4 CNP CNPY3 CNTNAP1 COA1 COA3 COA4 COA7 COL15A1 COL17A1 COL1A1 COL5A3 COLGALT2 COMMD9 COPB2 COPS2 COPS4 COPZ1 COQ2 CORIN CORO1B COX17 COX7A2L CPNE1 CPQ CPSF7 CPVL CRB1 CRELD1 CRHR1 CRISPLD2 CRTAM CRTAP CRY1 CRY2 CRYBG3 CSAD CSE1L CSF1 CSF1R CSF2 CSF2RB CSGALNACT1 CSGALNACT2 CSNK1D CSNK1G1 CSNK1G2 CSNK2A1 CSRNP3 CSTA CSTF2T CTBP1 CTDNEP1 CTH CTNNAL1 CTNNBIP1 CTNND1 CTPS1 CTSA CTSB CTSD CTSL CUL1 CUL2 CUL3 CUL7 CXCL1 CXCL12 CXCL2 CXCL5 CXCR4 CXXC1 CYB5R4 CYFIP1 CYP19A1 CYP1B1 CYP20A1 CYP26B1 CYP3A4 CYP4F11 CYTH1 CYTH2 DAG1 DAP3 DAPK1 DAXX DCAF17 DCAF4 DCBLD2 DCK DCLK2 DCP1A DCPS DCTN1 DCTN5 DCTN6 DDB2 DDHD2 DDIT4 DDO DDR1 DDX18 DDX19A DDX24 DDX27 DDX39A DDX46 DDX5 DDX6 DECR1 DEFB1 DELE1 DENND3 DFFB DGCR2 DGKQ DGKZ DGLUCY DHODH DHRS7 DHRS7B DHX15 DHX30 DHX58 DIP2A DIPK2B DKK1 DLC1 DLG4 DLGAP5 DMAC2 DNAH17 DNAJB1 DNAJB12 DNAJB2 DNAJB9 DNAJC1 DNAJC12 DNAJC15 DNAJC17 DNAJC28 DNAJC3 DNAJC7 DNAJC8 DNASE1 DNM1 DNMT3A DNMT3B DOC2A DOCK3 DOCK4 DPF2 DPM3 DRG2 DSCC1 DSP DTL DUS4L DUSP12 DUSP22 DUSP3 DUSP4 DUSP8 DUT DYNC1LI1 DYNC2H1 DYNLL1 DYNLRB1 DYRK1A DYRK4 E2F4 E4F1 EAF2 EBLN2 ECD ECHS1 EDC3 EDEM1 EDF1 EDNRA EEF1B2 EEF1E1 EEIG1 EFCAB14 EFCC1 EFEMP2 EFHC1 EFHD2 EGLN3 EGR2 EHBP1 EHD1 EHMT1 EIF2B2 EIF2B3 EIF2S1 EIF2S2 EIF3E EIF4A3 EIF4E ELAVL1 ELAVL2 ELF3 ELK1 ELOVL6 EMC2 EMC8 EMID1 EMP3 ENDOD1 ENDOG ENGASE ENO2 ENPP2 ENTPD4 ENTPD6 ENTREP1 ENTREP2 EPAS1 EPB41L2 EPHA3 EPHA4 EPHB6 EPN2 EPOR EPRS1 ERAP2 ERBB2 ERBB3 ERCC2 ERCC3 ERCC6L ERCC8 ERLIN2 ERMAP ERP29 ERP44 ESRRG ESYT1 ETFA ETV1 ETV3 ETV7 EVI2A EVI5 EVL EXOC3 EXOSC7 EXOSC8 EXOSC9 EXTL1 EZH1 F3 FAAH FAIM FAM107A FAM110B FAM111A FAM13A FAM149B1 FAM184A FAM193A FAM20B FAM216A FAM8A1 FAP FARP1 FARS2 FARSA FAS FAT1 FAT2 FBN1 FBXL14 FBXL18 FBXL5 FBXO11 FCER1G FCGBP FCGR2B FDFT1 FDX1 FEM1B FEN1 FERMT1 FEZF2 FGD2 FGF5 FGF9 FGFR2 FGFR4 FGGY FGL2 FHL2 FIBP FIG4 FILIP1L FIS1 FKBP14 FKBP3 FKBP8 FKBP9 FKTN FLCN FLNB FLNC FMO4 FMOD FMR1 FNBP1L FNDC3B FOLR2 FOXE1 FOXF2 FOXJ2 FOXN1 FOXO4 FRG1 FRMPD4 FRS3 FRY FRYL FSTL3 FTH1 FUBP3 FUCA1 FUT3 FUT6 FUT9 FYN FZD5 FZD6 G3BP1 GAA GAB1 GABBR2 GABPB1 GABRA4 GABRB1 GABRD GADD45GIP1 GAGE1 GAL3ST4 GALNT10 GAMT GAN GARRE1 GAS2 GAS6 GATD3 GCA GCH1 GCHFR GCK GCLC GDAP2 GDF11 GEMIN4 GEMIN6 GFOD1 GFPT1 GFPT2 GFRA2 GFUS GGH GGNBP2 GHR GID4 GIPC1 GJA4 GJA5 GLA GLB1 GLI2 GLMN GLOD4 GLUL GMDS GMEB1 GMFG GNA11 GNA15 GNAI1 GNAI2 GNB5 GNG10 GNG12 GNG13 GNL2 GNL3 GNPDA1 GNPTAB GOLGA2 GOLGA7 GOLGA8A GON4L GPATCH1 GPATCH2L GPATCH8 GPBP1L1 GPC1 GPC4 GPER1 GPLD1 GPM6A GPM6B GPNMB GPR107 GPR132 GPR137 GPR153 GPR176 GPR22 GPR37L1 GPR39 GPSM3 GPT GPX3 GRAMD2B GRIA4 GRIN1 GRK4 GRK5 GRM1 GRM3 GRM5 GRN GRSF1 GRTP1 GSDMB GSDMD GSPT1 GSPT2 GSS GSTM3 GSTP1 GTF2H5 GTF3C2 GTF3C3 GTPBP2 GTPBP8 GULP1 GYS1 H2AC18 H2AC6 H2AZ2 H2BC12 H2BC21 HABP4 HADHA HAL HAND2 HARS2 HAT1 HAUS3 HAUS4 HBQ1 HDAC1 HDAC11 HDAC2 HDAC6 HDAC9 HEATR1 HECA HELLS HERC6 HERPUD1 HES2 HIGD1A HILPDA HINFP HIPK1 HIVEP1 HJURP HK1 HLA-B HLA-DPA1 HLA-DQA1 HLA-DQB1 HLA-DRA HLA-DRB1 HLTF HMGCL HMGN1 HMGXB3 HNRNPA2B1 HNRNPD HNRNPF HNRNPH1 HNRNPL HNRNPM HOMER2 HOMER3 HOXB9 HOXC5 HOXC6 HOXC8 HOXD3 HP HPCAL4 HPRT1 HPS1 HPS6 HRH3 HROB HS2ST1 HS3ST2 HSBP1 HSD17B10 HSD17B4 HSD17B6 HSDL2 HSP90AB1 HSPA4 HSPB3 HSPE1 HTR1E HTRA1 HUS1 HUWE1 HYOU1 IARS1 IBTK ICAM1 ICAM3 ICAM4 ICMT ID2 IDI1 IDUA IER3 IFIT2 IFITM2 IFITM3 IFRD1 IFT22 IFT27 IFT52 IFT56 IGBP1 IGF1R IGF2BP2 IGF2R IGFBP4 IGFBP5 IGHMBP2 IGSF6 IGSF9B IK IKBKE IKZF2 IKZF3 IL10RA IL17RC IL1B IL1R1 IL1RAPL1 IL2RB IL2RG IL36R IL7 IL7R ILRUN IMP3 IMP4 IMPA1 IMPA2 IMPDH2 INA ING3 INPP5E INPP5K INPPL1 INSIG1 INTS3 IP6K1 IPO5 IPPK IQCE IQSEC2 IQSEC3 IRAK1 IRAK3 IRAK4 IRF6 IRF7 ITCH ITGA1 ITGA10 ITGA2 ITGA6 ITGA8 ITGAE ITGAV ITGB1BP2 ITGB2 ITGB3 ITGB3BP ITGB5 ITIH2 ITM2B ITPKA ITPKC ITSN1 JADE2 JAG1 JAK1 JAM3 JARID2 JHY JOSD1 JTB KALRN KANK3 KANSL2 KATNIP KBTBD11 KCNAB1 KCNH2 KCNIP2 KCNJ15 KCNJ2 KCNJ9 KCNK12 KCNK2 KCNMB1 KCNMB2 KCNMB3 KCNMB4 KCNV1 KCTD13 KCTD15 KCTD5 KDELR2 KDM4D KDM5A KDM7A KDM8 KEAP1 KERA KHDC4 KHDRBS2 KIAA0232 KIAA0319 KIAA0753 KIAA1549L KIF15 KIF17 KIF18A KIF18B KIF2C KIF3A KIF5C KIFC3 KIRREL1 KIT KITLG KLF4 KLF7 KLF9 KLHDC2 KLHDC8A KLHL2 KLHL21 KLHL24 KLHL25 KLHL4 KLK12 KLRG1 KPNA2 KPNB1 KRI1 KRT10 KRT17 KRT75 KRT76 KYNU LAGE3 LAMA3 LAMB2 LAMC1 LAMC2 LAMP3 LANCL2 LAPTM4A LARP1 LARP6 LASP1 LATS1 LBR LCAT LCK LCN2 LCOR LDAH LDLR LEPR LFNG LGALS9 LIG1 LILRB4 LLGL1 LNPEP LONP1 LOXL1 LPIN2 LRCH3 LRIG2 LRP10 LRP1B LRP2BP LRPPRC LRRC1 LRRC2 LRRC32 LRRC59 LRRC8D LRRN2 LSG1 LSM1 LSM3 LSM4 LSM6 LTB LTBP3 LTF LTN1 LUC7L2 LUZP2 LY6G6C LY96 LYN LYPLA1 LYRM1 LYVE1 MACIR MACO1 MAFF MAGI2 MAGOHB MAK16 MAL MALT1 MAN2B1 MAN2B2 MANBA MANF MANSC1 MAOA MAP1LC3B MAP2 MAP2K2 MAP2K4 MAP3K13 MAP3K2 MAP3K4 MAP4K4 MAP6D1 MAP7D3 MAP9 MAPK10 MAPK1IP1L MAPK6 MAPK7 MAPK8IP2 MAPK8IP3 MAPKAPK2 MAPRE2 MAPT MARK1 MARK2 MARK3 MARK4 MAST2 MATK MAU2 MAZ MBD4 MBNL1 MBNL3 MBP MBTPS1 MC4R MCC MCFD2 MCM10 MCM6 MCOLN1 MCTP2 MCUB MCUR1 ME2 MECOM MED1 MED20 MED21 MED6 MEF2C MEGF9 MELK METTL17 METTL25B MEX3C MFGE8 MFHAS1 MFN1 MGAT1 MGAT3 MGAT4C MGST2 MICA MICALL1 MIER2 MIIP MILR1 MINDY1 MINK1 MINPP1 MKI67 MKKS MKS1 MLEC MLLT3 MLST8 MLX MMD MMP1 MMP27 MMP28 MMRN2 MNAT1 MNT MOB3B MOGS MOK MOSPD1 MOXD1 MPC1 MPHOSPH6 MPHOSPH9 MPPED2 MPV17 MPZL1 MPZL2 MR1 MRFAP1L1 MRM3 MRNIP MROH7 MRPL12 MRPL17 MRPL23 MRPL24 MRPL42 MRPS14 MRPS18A MRPS2 MRPS22 MRPS30 MRPS7 MS4A2 MSL2 MSR1 MSRA MSRB2 MST1R MTAP MTCH2 MTDH MTF2 MTFR1 MTIF2 MTM1 MTMR11 MTMR3 MTMR9 MTOR MTPAP MTRR MTUS1 MUC1 MUS81 MXD1 MXRA8 MYC MYCBP MYCT1 MYDGF MYH11 MYH7B MYH9 MYL9 MYO15B MYO16 MYO1B MYO1D MYO5A MYOZ1 MYRIP N4BP2L2 NAA15 NAA16 NAA35 NAA50 NAAA NAB2 NABP1 NABP2 NAE1 NAGK NAIP NALF2 NAP1L1 NARS2 NAT1 NCAPD3 NCAPG NCAPG2 NCBP1 NCBP3 NCLN NCOA2 NCOA3 NCOR2 NCR3 NCSTN NDFIP1 NDOR1 NDST1 NDUFA3 NDUFAB1 NDUFAF3 NDUFB11 NDUFB3 NDUFB7 NDUFB8 NDUFS2 NDUFV2 NECAB2 NECAB3 NECAP2 NEDD4 NEK1 NEK11 NEK9 NELFCD NELFE NES NEU1 NEU3 NEURL1 NEUROD2 NFATC4 NFE2L3 NFIL3 NFKBIE NFKBIL1 NFS1 NHLH1 NHP2 NID1 NIP7 NIPSNAP1 NKAIN1 NKIRAS2 NLGN3 NLGN4X NMB NME7 NMI NMRK1 NMT1 NNT NOC2L NOC4L NOCT NOL12 NOL3 NOL6 NOLC1 NOTCH1 NOVA2 NPM3 NPR3 NPY NR1H2 NR6A1 NRAS NRBP1 NREP NRL NSD3 NSG1 NSMAF NT5C NTHL1 NTM NTRK2 NUBPL NUDT1 NUDT11 NUDT15 NUDT9 NUP133 NUP205 NUP43 NUP62CL NUP93 NUP98 NXF3 NXPH3 OAS2 OBI1 ODR4 OGFOD3 OGG1 OGN OGT OLFML2B OPLAH OR10H3 OR12D2 OR12D3 ORC2 ORC3 ORC4 OS9 OSBPL2 OSGIN1 OTUB1 OTUD3 OXA1L OXCT1 P2RY14 P2RY2 P3H1 P4HA2 PA2G4 PACC1 PACSIN3 PADI2 PAFAH2 PAICS PAIP2B PAK2 PAK3 PALM PAMR1 PARD6A PARG PARP11 PARP6 PAX3 PAXBP1 PAXIP1 PBK PBRM1 PBX2 PCBP4 PCDH1 PCDH12 PCGF1 PCGF2 PCIF1 PCK2 PCMTD2 PCNX2 PCNX4 PCP4 PCSK1 PCYOX1L PCYT1B PDCD4 PDCD5 PDCD6IP PDE1C PDE7B PDE9A PDGFA PDGFRB PDIA3 PDIA5 PDK4 PDLIM2 PDS5B PDYN PDZK1IP1 PEBP1 PECR PEF1 PELI2 PENK PER1 PEX11A PEX12 PEX13 PFDN2 PFDN6 PFKFB1 PFKFB4 PFKM PFKP PFN2 PGM5 PGRMC2 PHACTR2 PHF10 PHF20L1 PHF21A PHF3 PHKA1 PHKG2 PHLDA2 PHLDA3 PI4K2A PIDD1 PIGN PIGV PIK3C2G PIK3CA PIK3R3 PIK3R5 PINK1 PIP4K2B PIP5K1B PISD PITRM1 PITX1 PKMYT1 PKNOX1 PLA2G12A PLA2G15 PLA2G3 PLA2G4C PLA2R1 PLAAT1 PLAC8 PLAU PLAUR PLCH1 PLD2 PLEC PLEKHF2 PLEKHG6 PLEKHJ1 PLEKHO1 PLK1 PLOD3 PLP2 PLPP3 PLSCR4 PLXNA1 PLXNB1 PLXND1 PMEPA1 PMPCA PMVK PNPO PNRC1 POLB POLD1 POLDIP2 POLE2 POLR1C POLR2A POLR2G POLR2H POLR3G POLR3K POMT2 POP5 POSTN POU3F2 POU6F1 PPA1 PPA2 PPARA PPARD PPAT PPBP PPCS PPIA PPIE PPIF PPIH PPOX PPP1CA PPP1R12B PPP1R13B PPP1R14B PPP1R2 PPP1R37 PPP1R3A PPP1R8 PPP2CA PPP2R3C PPP2R5A PPP2R5B PRAMEF10 PRDM13 PRDX1 PRDX6 PREB PRIM1 PRKAG2 PRKCD PRKCQ PRKDC PRKN PRMT1 PRMT2 PRODH PRORP PROS1 PROX1 PRPF3 PRPF39 PRPF4 PRPF6 PRR13 PRR14 PRR15L PRR16 PRR5 PRRX1 PRSS16 PRSS23 PSAP PSEN2 PSMA1 PSMB4 PSMC2 PSMC6 PSMD1 PSMD10 PSMD3 PSMD8 PSMD9 PSME1 PSME2 PSME3IP1 PSME4 PSMF1 PSORS1C2 PSPH PSTPIP2 PTDSS1 PTER PTGES PTGES3 PTGS2 PTK2B PTMA PTMS PTOV1 PTP4A1 PTPN1 PTPN21 PTPN7 PTPRB PTPRC PTPRN PTTG1 PUM1 PUM2 PXMP2 PYCR1 QRICH1 R3HCC1L RAB11B RAB11FIP1 RAB11FIP5 RAB17 RAB1A RAB27A RAB2A RAB33B RAB4A RAB5B RAB6B RABEP1 RABIF RACGAP1 RACK1 RAD21 RAD51AP1 RAD52 RAD54L2 RAF1 RAI14 RALB RALGAPA1 RALGAPB RALGDS RAMP2 RANBP3 RANBP6 RANBP9 RAP1GAP2 RAP2B RAPGEF2 RAPGEF3 RARRES1 RASA2 RASA3 RASGRP1 RASSF2 RASSF4 RBKS RBL2 RBM14 RBM15B RBM22 RBM34 RBM4 RBM41 RBM5 RBP4 RC3H2 RCAN2 RCN3 RDH11 RECQL REL REM1 REXO2 RFC2 RFC5 RFPL2 RFX3 RGL2 RGN RGS11 RGS14 RGS20 RGS3 RGS6 RHEB RHOBTB2 RIC3 RIMS1 RIOX2 RIPK1 RLIG1 RLN2 RMDN3 RMI1 RNASE6 RNASEH1 RNASEH2A RNASET2 RND1 RNF103 RNF111 RNF122 RNF125 RNF126 RNF170 RNF25 RNF31 RNGTT RNMT RNPS1 ROCK1 ROGDI ROM1 RORA RPA1 RPA3 RPAP3 RPH3A RPH3AL RPIA RPL13A RPL14 RPL15 RPL17 RPL23A RPL26L1 RPL28 RPL32 RPL35 RPL35A RPL36 RPL36AL RPL37 RPL37A RPLP1 RPN1 RPN2 RPP38 RPP40 RPS12 RPS13 RPS15A RPS23 RPS24 RPS27A RPS29 RPS3A RPS6KB2 RPS7 RPSA RPUSD2 RRM1 RRP12 RRP1B RRP7A RRP9 RRS1 RSAD2 RSRC1 RSRC2 RTCA RTL8A RTP4 RUBCNL RUNDC3B RUNX2 RXRG RXYLT1 S100A11 S100A4 S100A6 S100A8 S100B SACS SAE1 SAMD4A SAMD9 SASH3 SAT1 SATB1 SBNO1 SC5D SCAMP2 SCAMP4 SCAMP5 SCARA3 SCCPDH SCN2B SCN3A SCN7A SCNM1 SCNN1D SCP2 SCRG1 SCRN3 SCYL3 SEC14L5 SEC23A SEC23IP SEC24A SEC24D SEC61A1 SECISBP2 SECISBP2L SELE SELENOT SELL SELP SENP6 SENP7 SEPHS1 SEPHS2 SERBP1 SERINC1 SERINC3 SERPINA1 SERPINA7 SERPINB13 SERPINB8 SERTAD2 SERTAD3 SET SETD1A SETD6 SETDB1 SETMAR SEZ6L SF3B1 SF3B2 SFN SGCA SGSM2 SH2B3 SH3GL2 SH3GLB1 SH3TC2 SHANK2 SHCBP1 SHISAL1 SHLD2 SHMT2 SHOC2 SIDT1 SIGLEC8 SIGLEC9 SIGMAR1 SIRPA SIRT4 SKAP1 SLAMF8 SLC11A2 SLC12A6 SLC14A2 SLC15A3 SLC16A4 SLC17A5 SLC17A6 SLC20A1 SLC22A17 SLC22A5 SLC25A10 SLC25A11 SLC25A13 SLC25A15 SLC25A3 SLC25A32 SLC25A4 SLC25A46 SLC27A2 SLC27A6 SLC28A3 SLC2A11 SLC2A8 SLC30A9 SLC31A2 SLC33A1 SLC34A2 SLC35A1 SLC35A2 SLC35A5 SLC35B1 SLC35E2B SLC37A1 SLC37A4 SLC41A3 SLC43A3 SLC49A3 SLC4A1AP SLC4A3 SLC50A1 SLC5A6 SLC6A12 SLC6A13 SLC8A2 SLC8B1 SLC9A6 SLCO2B1 SLF2 SLIRP SLITRK2 SLK SMARCD3 SMG1 SMG9 SMIM7 SMNDC1 SMO SMURF2 SNAP29 SNAPC1 SNAPC3 SNCA SNCB SNCG SNF8 SNIP1 SNRNP25 SNRPA1 SNRPC SNRPD1 SNRPF SNRPG SNTA1 SNTB2 SNUPN SNX11 SNX13 SNX2 SOAT1 SOCS1 SOCS2 SOCS3 SOCS6 SOD1 SORBS3 SORD SOWAHC SOX18 SOX2 SOX4 SOX5 SP2 SPAG1 SPAG4 SPAG9 SPARCL1 SPATA2 SPATA20 SPCS1 SPDL1 SPG21 SPI1 SPOCK1 SPOP SPP1 SPTAN1 SPTB SPTBN5 SPTLC2 SPTSSA SREBF2 SRGAP2 SRGAP3 SRM SRPK2 SRPRB SRPX SRRD SRRM1 SRRT SRSF3 SRSF5 SRSF7 SSB SSBP2 SSH1 SSNA1 SSPN SSX7 ST18 ST3GAL2 ST6GALNAC2 ST7 STAM STAP2 STAT1 STAT5B STAU2 STC1 STEAP1 STK10 STK17A STK24 STK4 STMN1 STMN3 STRN STUB1 STX12 STX6 STX7 STXBP1 STXBP5L STYXL1 SUCLG2 SUGP1 SULF1 SULT1A1 SULT1B1 SUPT16H SURF1 SUSD4 SUV39H2 SUZ12 SV2A SVIL SYK SYNE1 SYNE2 SYNGR2 SYNGR3 TACC3 TAF10 TAF1A TAF1C TAF4B TALDO1 TANC2 TAOK3 TAP2 TAS2R16 TATDN2 TBC1D17 TBC1D19 TBC1D2 TBC1D5 TBC1D8 TBCC TBKBP1 TBL1X TBPL1 TBX3 TBX5 TBXA2R TCEA1 TCEA2 TCEAL2 TCEAL4 TCFL5 TCN1 TCTA TCTN1 TDG TDP1 TDP2 TDRKH TEK TEKT2 TENM4 TEP1 TERT TESK1 TESK2 TET3 TEX261 TF TFDP2 TFE3 TFR2 TGFBR1 TGFBR2 TGFBRAP1 TGIF1 TGS1 THAP10 THAP3 THAP7 THBS2 THBS3 THOC6 TIAL1 TIGAR TIMM17A TIMM22 TIMM9 TIMP2 TIMP4 TIPIN TJAP1 TJP2 TLK2 TLR4 TLR5 TLR7 TM4SF1 TM6SF1 TM9SF3 TMCO1 TMED2 TMED3 TMEFF1 TMEM109 TMEM132A TMEM135 TMEM140 TMEM14B TMEM158 TMEM160 TMEM185B TMEM187 TMEM204 TMEM223 TMEM243 TMEM254 TMEM33 TMEM50A TMEM50B TMEM62 TMEM80 TMEM94 TMF1 TMLHE TMPO TMPRSS2 TMPRSS3 TMPRSS4 TNC TNF TNFAIP3 TNFRSF10B TNFSF14 TNFSF15 TNIP1 TNKS TNPO1 TNPO3 TNS2 TNS3 TOM1 TOM1L2 TOMM22 TOMM34 TOP2B TOP3B TOPBP1 TPO TPP1 TPR TRABD TRAF3 TRAF6 TRAK2 TRANK1 TRAPPC12 TRAPPC3 TRAPPC6A TREM1 TRHDE TRIAP1 TRIB1 TRIB3 TRIM13 TRIM2 TRIM23 TRIM46 TRIM52 TRIM62 TRIP11 TRIP12 TRIP13 TRMT13 TRMT1L TRMU TRO TRPC6 TRPV2 TSC22D1 TSC22D3 TSGA10 TSKS TSKU TSLIG3A TSNAX TSPAN13 TSPAN7 TSPAN8 TSPYL1 TTC23 TTC27 TTC31 TTK TTLL1 TTLL3 TTLL7 TTYH1 TUBA1B TUBA8 TUBB TUBB4A TUBB6 TUBG2 TUFM TUFT1 TXK TXN2 TXNL1 TXNL4A TXNRD1 TYMS TYRO3 U2SURP UAP1L1 UBE2K UBE2S UBE3A UBE3C UBL3 UBP1 UBQLN2 UBR2 UBR7 UCHL1 UFD1 UFSP2 UGCG ULK1 UNC119B UNC13A UNC5C UNC93B1 UPF3B USP1 USP10 USP12 USP18 USP19 USP27X USP33 USP47 USP5 USP7 USPL1 UTP3 UVRAG VAPA VAPB VASH1 VAV1 VAV3 VCAM1 VCL VCPIP1 VDAC3 VHL VIL1 VIPR1 VLDLR VPS26A VPS26C VPS37B VPS41 VPS72 VRK1 VSNL1 VTN VWA5A VWF WASF3 WBP2 WDR11 WDR12 WDR18 WDR19 WDR43 WDR47 WDR62 WDR70 WDR74 WDTC1 WFDC1 WFDC2 WHR1 WIF1 WIPF2 WNT11 WNT5B WNT7A WWC2 XK XPOT XRCC1 XRCC5 YES1 YIF1A YLPM1 YRDC YTHDC1 YTHDF2 ZBED2 ZBED5 ZBTB1 ZBTB10 ZBTB18 ZBTB3 ZBTB39 ZBTB7A ZC2HC1A ZC3H11A ZC3H12A ZC3H15 ZC3H7B ZCCHC24 ZDHHC24 ZDHHC3 ZDHHC7 ZER1 ZFHX2 ZFP36 ZFP37 ZHX3 ZKSCAN3 ZKSCAN4 ZMAT3 ZMIZ1 ZMYM1 ZMYM3 ZMYM4 ZMYND8 ZNF10 ZNF106 ZNF112 ZNF136 ZNF154 ZNF16 ZNF180 ZNF215 ZNF217 ZNF224 ZNF225 ZNF232 ZNF235 ZNF254 ZNF268 ZNF34 ZNF343 ZNF354A ZNF394 ZNF395 ZNF428 ZNF442 ZNF446 ZNF45 ZNF467 ZNF484 ZNF506 ZNF512B ZNF536 ZNF550 ZNF551 ZNF557 ZNF571 ZNF589 ZNF592 ZNF609 ZNF654 ZNF668 ZNF672 ZNF675 ZNF688 ZNF696 ZNF711 ZNF74 ZNF75D ZNF768 ZNF770 ZNF804A ZNF821 ZNF84 ZNHIT2 ZNHIT3 ZSCAN9 ZSWIM1 ZSWIM8 ZXDC
